Gene lists read by software from the paper's tables and supplementary files (Rummagene). Names were converted to human gene symbols, whatever the organism studied; row order is not kept.

Genes (29): AP1G1, BTF3, DOK5, ERAP2, FBL, HAS2, HMGCR, HSPB2, KCNJ8, KLF5, LARS1, MAP4K4, MEOX2, MSH3, NDUFA8, OSBPL9, PDGFRA, PLAA, PLCB1, POSTN, PPWD1, PTPN4, SDC2, STS, TAF9, TFDP1, UBL3, XRCC4, ZFP36L2
Column: ol-08-06-2469.nxml--A_Positive_differentially_expressed_genes
Caption: values of the association between gene expression level and ribavirin sensitivity are indicated in **Table II**  Differentially expressed genes associated with ribavirin sensitivitySymbolPDGFRAZFP36L2UBL3HSPB2HERC2P2, HERC2P3MEOX2SDC2POSTNPLCB1KCNJ8MAP4K4DOK5STSHAS2AP1G1B, Negative differentially expressed genesTFDP1OSBPL9PLAABTF3PPWD1LARSNDUFA8ERAP2PTPN4HMGCRTAF9KLF5XRCC4MSH3FBL

Paper: PMC4214453
